Paper: PMC8548661
Gene lists read by software from the paper's tables and supplementary files (Rummagene). Names were converted to human gene symbols, whatever the organism studied; row order is not kept.

Column: Table_3.xlsx-sf-unicox_p_0_05-supplemental_table_3_Univariate_analysis_the_association_between_5_SFs_with_RFS_of_PTC
Caption: SRSF3 and RBM9 were significantly correlated to the RFS rate of PTC patients ( **Supplementary Table 3**)  Click here for additional data file
Genes (5): NOVA2, SRSF3, RBFOX2, PTBP2, KHSRP
